Paper: PMC10772457 (part 14 of 14)
Source: Rummagene, which extracts columns of genes from supplementary tables. Genes are given as human symbols even where the study used another organism, and not in the table's order.

Column: mmc3.xlsx-IFNdataset_36hvs0h-36h_vs_0h_4
Genes (1458): ABCD1, ABCE1, ABHD12, ABHD17C, ABHD2, ABI1, ABTB2, ACIN1, ACOD1, ACOT9, ACOX1, ACP2, ACSL1, ACTB, ACTG1, ACTN1, ACTR2, ACTR3, ADA2, ADAM10, ADAM19, ADAMDEC1, ADAP2, ADAR, ADGRE2, ADK, ADM, ADORA2A, ADPGK, ADPRS, AEN, AFF1, AGRN, AHCYL1, AHNAK, AIDA, AIF1, AIFM2, AIM2, AK8, AKAP13, AKAP9, AKR1A1, AKT1S1, ALDH2, ALKBH7, ALOX5AP, AMDHD2, ANKLE2, ANKRD1, ANKRD22, ANTKMT, ANTXR2, ANXA11, ANXA2, ANXA4, AP1S2, AP2S1, AP5B1, APBB1IP, APEX1, APLP2, APOBEC3A, APOBEC3B, APOBEC3C, APOBEC3G, APOL2, APOL3, APOL4, APOL6, APP, APRT, ARAP2, ARHGAP18, ARHGAP22, ARHGAP25, ARHGAP26, ARHGAP45, ARHGDIB, ARHGEF11, ARHGEF3, ARID4B, ARID5A, ARID5B, ARL5B, ARL6IP4, ARL8A, ARL8B, ARNT2, ARPC1B, ARPC2, ARPC3, ARPP19, ARRB2, ARRDC4, ASAH1, ASAP1, ATF3, ATF5, ATG12, ATOX1, ATP13A3, ATP1A1, ATP5F1A, ATP5F1B, ATP5F1D, ATP5F1E, ATP5IF1, ATP5MC1, ATP5MC2, ATP5MC3, ATP5ME, ATP5MF, ATP5MG, ATP5MJ, ATP5MK, ATP5PB, ATP5PD, ATP5PF, ATP5PO, ATP6AP1, ATP6AP2, ATP6V0A1, ATP6V0A2, ATP6V0B, ATP6V0C, ATP6V1B2, ATP6V1H, ATRAID, ATXN1, ATXN7L1, AZI2, B3GNT2, B4GALT5, BAALC, BACH1, BAG1, BANF1, BANP, BASP1, BAX, BAZ1A, BBC3, BBX, BCAP31, BCL2, BCL2A1, BCL2L13, BCL2L14, BCL6, BHLHE41, BIRC2, BIRC3, BLOC1S2, BLTP1, BLVRA, BLZF1, BMAL2, BRCA2, BRD2, BRIP1, BST1, BST2, BTG1, BTG2, BTG3, BTN2A1, BTN3A3, BUD31, C12orf57, C17orf67, C1GALT1, C1QA, C1QB, C1QBP, C1orf122, C1orf162, C1orf54, C1orf56, C3AR1, C3orf38, C5AR1, C6orf62, CA2, CAB39, CALHM6, CALM1, CALM2, CALM3, CALR, CALU, CAMK1, CAMKK2, CAPG, CASP3, CASS4, CAST, CBR1, CBX6, CCDC88C, CCL1, CCL13, CCL19, CCL2, CCL22, CCL24, CCL4, CCL4L2, CCL5, CCL7, CCL8, CCM2, CCND2, CCNI, CCNK, CCNL1, CCPG1, CCR1, CCR2, CCR5, CCR7, CCRL2, CD14, CD164, CD1E, CD209, CD274, CD2AP, CD300LF, CD302, CD36, CD38, CD44, CD46, CD48, CD52, CD53, CD58, CD59, CD68, CD74, CD80, CD81, CD82, CD83, CD9, CDA, CDC37, CDC42EP2, CDC50A, CDKN1A, CDKN1C, CDS2, CEBPA, CELF1, CELF2, CEMIP, CEP170, CEP350, CEP63, CFB, CFD, CFL1, CFLAR, CGAS, CHCHD10, CHD2, CHI3L1, CHMP2A, CHMP5, CHST12, CHST2, CHST7, CIB1, CIITA, CIRSR, CKAP4, CKB, CKLF, CLEC10A, CLEC2D, CLEC4A, CLEC5A, CLEC6A, CLEC7A, CLIC2, CLN5, CLTB, CLTC, CMIP, CMKLR1, CMPK2, CMTR1, CNP, COA1, COLGALT1, COMMD6, CORO1A, COTL1, COX4I1, COX5B, COX6A1, COX6B1, COX6C, COX7A2, COX7B, COX7C, COX8A, COXFA4, CPAP, CPD, CPEB2, CPM, CPPED1, CPQ, CPVL, CREBRF, CREG1, CREM, CRIM1, CRIP1, CSF1, CSF1R, CSF2RA, CSRNP1, CST7, CSTA, CSTB, CTNNBL1, CTSB, CTSC, CTSD, CTSH, CTSL, CTSS, CUL1, CXCL1, CXCL10, CXCL11, CXCL16, CXCL3, CXCL5, CXCL8, CXCL9, CXCR4, CYB561A3, CYB5A, CYB5R4, CYBA, CYBB, CYCS, CYFIP1, CYP1B1, CYRIA, CYTH1, CYTIP, DAB2, DAD1, DAPP1, DCK, DCP1A, DDB2, DDHD1, DDIT3, DDX21, DDX60, DDX60L, DENND1B, DGKE, DHRS4, DHRS4L2, DHX58, DIAPH1, DLGAP4, DMXL1, DMXL2, DNAJA1, DNAJC10, DNAJC3, DNAJC5B, DNMT1, DNPH1, DOCK2, DOCK5, DOK3, DOP1A, DPYD, DRAM1, DSE, DSTN, DTX3L, DUSP1, DUSP23, DUSP5, DYNLT1, EBI3, EDN1, EEF1A1, EEF1B2, EEF1D, EEF1G, EGR2, EHD4, EI24, EIF2AK2, EIF2S3, EIF3K, EIF3L, EIF4A2, EIF4EBP1, EIF4G3, EIF5, ELF1, ELF4, ELOB, EML4, EMP1, ENTPD1, EPB41L3, EPRS1, EPS15, EPSTI1, ERGIC1, ERP44, ETHE1, ETS2, ETV3, ETV7, EVA1B, EVI2A, EVI2B, EVL, F11R, F3, FABP5, FAM120A, FAM177A1, FAM20C, FAR1, FAS, FAU, FBP1, FBXL5, FBXO6, FBXO7, FBXW5, FCER1G, FCER2, FCGR1A, FCGR2A, FCGR2B, FCGR3A, FCGRT, FCN1, FDX1, FFAR2, FGD2, FIS1, FKBP1A, FKBP5, FLOT1, FLT1, FMR1, FNBP1, FNBP4, FNDC3B, FNIP2, FOS, FOXN2, FOXN3, FOXO3, FPR1, FPR2, FPR3, FSCN1, FTH1, FTL, FUOM, FURIN, FUT4, FXYD5, FYTTD1, G0S2, G3BP1, GABARAP, GADD45A, GADD45B, GALNT1, GAPDH, GAPT, GAS7, GBP1, GBP2, GBP3, GBP4, GCC2, GCH1, GDF15, GGCT, GHITM, GIMAP4, GIMAP5, GIMAP6, GIMAP7, GIMAP8, GJB2, GK, GLIPR1, GLRX, GM2A, GMFG, GMPR, GNA13, GNAQ, GNG10, GNPTAB, GOLGA4, GOLIM4, GPAT3, GPBP1, GPD2, GPI, GPNMB, GPR132, GPR137B, GPR155, GPR157, GPR183, GPR65, GPR68, GPR84, GRINA, GRK6, GRN, GRSF1, GSN, GSTP1, GTF2B, GTF2H3, GTF3A, GTPBP1, GTPBP2, GZMA, GZMB, H1-0, H1-10, H2AC6, H3-3A, H3-3B, HACD4, HAVCR2, HBEGF, HCK, HCLS1, HCST, HELB, HELZ2, HERC5, HERC6, HES4, HESX1, HIGD2A, HINT1, HIP1, HIPK2, HLA-A, HLA-B, HLA-C, HLA-DMA, HLA-DMB, HLA-DOB, HLA-DPA1, HLA-DPB1, HLA-DQB1, HLA-DRA, HLA-DRB1, HLA-DRB5, HLA-E, HLA-F, HMG20B, HMGB1, HMOX1, HNMT, HNRNPA1, HNRNPM, HSD11B1, HSD17B10, HSH2D, HSP90AA1, HSP90B1, HSPA1A, HSPA1B, HSPA8, HSPB1, ICAM1, ID2, IDO1, IDO2, IER2, IER3, IER5, IFI16, IFI27, IFI27L2, IFI35, IFI44, IFI44L, IFI6, IFIH1, IFIT1, IFIT2, IFIT3, IFIT5, IFITM1, IFITM2, IFITM3, IFNGR1, IGFBP4, IGSF6, IL10RA, IL10RB, IL15, IL15RA, IL17RA, IL1A, IL1B, IL1RN, IL27, IL2RA, IL2RG, IL3RA, IL4I1, IL6, IL6R, INHBA, IQGAP2, IRF2, IRF2BP2, IRF4, IRF7, IRF8, IRF9, ISG15, ISG20, ISOC2, ITGAL, ITGAM, ITGAX, ITGB1, ITGB2, ITGB8, ITPR2, JADE2, JAK2, JAML, JMJD1C, JPT1, JTB, JUN, JUNB, KCNN4, KDM2A, KDM2B, KDM6A, KIAA0040, KLF3, KLF6, KLHDC7B, KLHL6, KPNA4, KYNU, LAGE3, LAMP1, LAMP2, LAMP3, LAMTOR4, LAPTM5, LARP1, LARP7, LARS1, LAT2, LCP1, LCP2, LDLR, LGALS1, LGALS2, LGALS3BP, LGALS9, LGMN, LHFPL2, LILRA2, LILRB4, LIMK1, LIMS1, LMNA, LMNB1, LPAR6, LPCAT2, LPGAT1, LPP, LRP1, LRRC8C, LRRFIP1, LRRFIP2, LRRK2, LSM4, LSM6, LSM7, LSP1, LSS, LST1, LTA4H, LTB, LY6E, LY75, LY96, LYN, LYPLA1, LYZ, MACF1, MAFB, MAFG, MAML2, MAN2B1, MAP3K13, MAP4K4, MARCHF1, MARCKS, MARCKSL1, MASTL, MCEMP1, MCL1, MCOLN2, MCRIP2, MDH2, MDK, MDM2, MECP2, MED10, MED13, MEFV, MESD, MGAT1, MGLL, MGST1, MIA3, MICOS10, MICOS13, MIER1, MIF, MLEC, MLLT6, MMP9, MNDA, MOB1B, MOB3B, MORC3, MOV10, MPP1, MRC1, MRPL23, MRPL4, MRPL44, MRPL51, MRPL52, MRPS15, MSC, MSR1, MT-ATP6, MT-CO3, MT-CYB, MT-ND3, MT-ND4, MT-ND4L, MT-ND5, MT1F, MT1X, MTDH, MX1, MX2, MXD1, MYH9, MYL6, MYO1E, MYO1G, MYO9B, MYOF, MZT2B, N4BP1, N4BP2L1, N4BP2L2, NAA20, NAA25, NAA38, NABP1, NACA, NADK, NAGA, NAMPT, NAPA, NARS1, NBN, NBPF19, NCF1, NCF2, NCK1, NCKAP1L, NCOA2, NCOA7, NDRG1, NDRG2, NDUFA1, NDUFA13, NDUFA2, NDUFA3, NDUFA5, NDUFA6, NDUFA7, NDUFAB1, NDUFB1, NDUFB10, NDUFB11, NDUFB2, NDUFB3, NDUFB5, NDUFB6, NDUFB7, NDUFB8, NDUFC1, NDUFS3, NDUFS5, NDUFS6, NDUFS7, NDUFS8, NDUFV2, NECAP2, NECTIN2, NEK6, NEURL3, NEXN, NFE2L2, NFKB1, NFKB2, NFKBIA, NIBAN1, NIBAN2, NINJ1, NLRC5, NMB, NME1, NME2, NMI, NOP10, NPC2, NPL, NPM1, NR1H3, NR3C1, NR4A3, NRIP1, NRP1, NRP2, NT5C3A, NUB1, NUP62, NUPR1, OAS1, OAS2, OAS3, OASL, OAZ1, OAZ2, ODF2L, OGA, OGFRL1, OLR1, OPTN, OSBPL1A, OSBPL9, OSER1, OSTC, OTOF, P2RX4, P2RX7, P2RY13, PABPC1, PAK1, PALM2AKAP2, PAPSS1, PARK7, PARP10, PARP12, PARP14, PARP8, PARP9, PCBP1, PCGF5, PCNA, PDCD1LG2, PDE4B, PDE4DIP, PDE7A, PDGFRL, PDLIM7, PDXK, PELI1, PET100, PFDN5, PFKFB3, PFN1, PGAP1, PGK1, PGLS, PHACTR4, PHF11, PHPT1, PI4K2B, PIAS1, PIK3R5, PILRA, PIM1, PIM3, PKM, PKN2, PLA2G7, PLAC8, PLAUR, PLBD1, PLD3, PLEKHA2, PLEKHM2, PLEKHO2, PLP2, PLSCR1, PLXDC2, PLXNC1, PMAIP1, PML, PNPT1, PNRC1, PNRC2, POLD4, POLR2A, POLR2L, POU2F2, PPA1, PPARGC1B, PPIA, PPIP5K2, PPM1K, PPM1M, PPM1N, PPP1R14B, PPP1R15A, PPP1R18, PPP2R2A, PPP3CA, PPT1, PRCP, PRDX1, PRDX3, PRDX5, PRELID1, PREX1, PRF1, PRKAG2, PRKAR1A, PRKCB, PRKCD, PRKDC, PRLR, PRPF8, PRR13, PRRG4, PSMA2, PSMA4, PSMA6, PSMB3, PSME2, PSTPIP2, PTAFR, PTBP3, PTGER2, PTGER4, PTGIR, PTK2B, PTMA, PTPN12, PTPN6, PTPRC, PXK, PYCARD, QPCT, QSOX1, RAB10, RAB11FIP1, RAB20, RAB29, RAB31, RAB8A, RAB8B, RAB9A, RABGAP1L, RAC2, RACK1, RAP1A, RAP2B, RAPGEF2, RASAL2, RASGEF1B, RASGRP3, RBBP6, RBCK1, RBM3, RBM43, RBM47, RBMS1, RBPJ, RCN1, RCSD1, RDX, REL, RELA, RELB, RFTN1, RGCC, RGL1, RGS10, RHBDD2, RHOF, RHOQ, RHOU, RICTOR, RIGI, RIN2, RIPK1, RIPK2, RIT1, RNF114, RNF115, RNF19B, RNF213, RPL10, RPL10A, RPL11, RPL13, RPL13A, RPL14, RPL15, RPL17, RPL18, RPL18A, RPL19, RPL21, RPL22, RPL22L1, RPL23, RPL23A, RPL24, RPL26, RPL27, RPL27A, RPL28, RPL29, RPL3, RPL30, RPL32, RPL34, RPL35, RPL35A, RPL36A, RPL36AL, RPL37, RPL37A, RPL38, RPL39, RPL4, RPL41, RPL5, RPL6, RPL7, RPL7A, RPL8, RPL9, RPLP0, RPLP2, RPN2, RPS10, RPS11, RPS12, RPS13, RPS14, RPS15A, RPS16, RPS17, RPS18, RPS2, RPS21, RPS23, RPS25, RPS26, RPS27, RPS27A, RPS27L, RPS28, RPS29, RPS3, RPS3A, RPS4X, RPS4Y1, RPS5, RPS6, RPS6KA1, RPS7, RPS8, RPS9, RPSA, RRAGC, RRM2B, RSAD2, RSF1, RSRP1, RTCB, RTN1, RTP4, RUBCN, RUFY3, RUNX2, RUNX3, S100A10, S100A12, S100A4, S100A6, S100A8, S100A9, SAMD4A, SAMD9, SAMD9L, SAMHD1, SAMSN1, SAP18, SAP30BP, SAT1, SCARB2, SCIMP, SCIN, SCO2, SDC2, SDCBP, SDF2L1, SDHC, SDS, SEC11C, SEC22B, SECTM1, SELENOF, SELENOH, SELENOO, SELENOS, SELL, SEMA4A, SEPTIN9, SERF2, SERPINA1, SERPINB1, SERPINB2, SERPINB9, SERPINE1, SERPING1, SET, SETD3, SETDB2, SGK1, SGK3, SGTB, SH3BGRL, SH3BGRL3, SH3BP5, SHFL, SIGLEC1, SIGLEC10, SIGLEC7, SIKE1, SINHCAF, SKAP2, SKIL, SLA, SLAMF7, SLAMF8, SLC11A1, SLC15A3, SLC15A4, SLC16A3, SLC16A6, SLC1A3, SLC1A4, SLC1A5, SLC23A2, SLC25A28, SLC25A3, SLC25A37, SLC25A40, SLC25A5, SLC25A6, SLC27A3, SLC2A3, SLC31A2, SLC35E3, SLC38A5, SLC39A8, SLC4A7, SLC7A11, SLCO5A1, SLFN12, SLFN5, SMAD7, SMCHD1, SMCO4, SMCR8, SMDT1, SMG1, SMIM30, SNAP23, SNN, SNRPD2, SNRPF, SNW1, SNX10, SNX11, SNX6, SOAT1, SOCS2, SOCS3, SOD2, SORL1, SORT1, SOS1, SP100, SP110, SP140, SPAG9, SPART, SPATS2L, SPG11, SPG21, SPHK1, SPINT2, SPN, SPP1, SPPL2A, SPRED1, SPTLC2, SQOR, SQSTM1, SRC, SRD5A1, SRGAP2, SRGAP2B, SRGAP2C, SRGN, SRSF4, SRSF9, SSB, SSTR2, ST3GAL1, ST3GAL5, ST8SIA4, STARD4, STAT2, STAT3, STAT5A, STAT6, STEAP4, STIMATE, STK17A, STK4, STMP1, STOML1, STX11, STX16, STX17, SUB1, SUCNR1, SWAP70, SYNGR2, SYNPO2, TAB2, TAGLN2, TANK, TAP1, TBC1D1, TBC1D2, TBL1XR1, TBXAS1, TCF7L2, TCN2, TDP2, TDRD7, TENT2, TENT4A, TENT5A, TFEC, TFRC, TGFB1, TGFBI, TGFBR1, TGFBR2, TGM1, TGOLN2, THEMIS2, TIMM10, TIMP1, TJP2, TLE5, TLK2, TLN1, TLR8, TMA7, TMBIM1, TMBIM4, TMED10, TMEM106A, TMEM123, TMEM138, TMEM140, TMEM147, TMEM170A, TMEM205, TMEM208, TMEM256, TMEM258, TMEM268, TMEM35B, TMEM50A, TMSB10, TMSB4X, TMX1, TNF, TNFAIP2, TNFAIP3, TNFAIP6, TNFAIP8, TNFRSF1B, TNFRSF9, TNFSF10, TNFSF13, TNFSF13B, TNIP2, TNIP3, TNK2, TNKS2, TOMM22, TOMM6, TOMM7, TOP1, TOP2B, TOR1B, TPI1, TPM4, TPT1, TRADD, TRAF1, TRAF5, TRAFD1, TRANK1, TRAPPC5, TRIM14, TRIM21, TRIM22, TRIM25, TRIM26, TRIM33, TRIM38, TRIM5, TRIM56, TRPC4AP, TRPM7, TSC22D1, TSPAN3, TSPAN33, TSPO, TTC3, TTYH2, TUBA1C, TUBB2A, TUFM, TVP23A, TWF2, TXN, TXNDC17, TXNRD1, UBA52, UBC, UBE2A, UBE2B, UBE2L6, UBE2S, UBE2Z, UBL5, UBQLN2, UCP2, UGCG, UNC93B1, UPB1, UPP1, UQCR10, UQCR11, UQCRB, UQCRH, UQCRQ, USF2, USP15, USP18, USP25, UVRAG, VAC14, VAMP8, VASH1, VASP, VAV1, VIM, VPS28, VRK2, VSIR, WAC, WAS, WASHC2A, WASHC2C, WDFY1, WIPF1, WTAP, XAF1, XBP1, XPC, XPO1, XRN1, YBX1, YEATS2, YPEL5, ZBED1, ZBED11, ZBP1, ZC3H12C, ZC3HAV1, ZCCHC2, ZEB2, ZFAND2A, ZFP36, ZFP36L1, ZMIZ1, ZMIZ2, ZNF106, ZNF267, ZNF277, ZNF622, ZNFX1, ZNRF2, ZYX

Column: mmc3.xlsx-IFNdataset_36hvs0h-36h_vs_0h_5
Genes (563): ABRACL, ADAM19, ADAR, AFF3, ALKBH7, ANKFY1, ANXA2, ANXA5, ANXA6, APOBEC3A, APOBEC3G, APOL3, APOL6, ARHGAP24, ARHGDIB, ARHGEF3, ARPC1B, ARPC5, ATG3, ATM, ATOX1, ATP6V0E1, AZI2, B2M, B3GNT2, BAG1, BARD1, BAZ1A, BBX, BCL2, BLNK, BRCA2, BST2, BUD31, C12orf57, C1orf56, C6orf62, CACNA1A, CALR, CAPZA1, CARD11, CASP1, CAST, CBR1, CCDC85B, CCL2, CCL3, CCL4, CCL8, CCR7, CCSER1, CD164, CD2AP, CD37, CD38, CD48, CD52, CD53, CD68, CD79B, CD86, CDC73, CFL1, CFLAR, CGAS, CHCHD10, CHD1, CHI3L2, CHMP5, CHST12, CIAO2B, CIITA, CKS1B, CLEC2D, CLIC1, CMPK2, CMTR1, CNP, COA6, COMMD6, COX17, COX4I1, COX5A, COXFA4L3, CREG1, CREM, CTSB, CTSC, CTSD, CTSL, CTSS, CTSZ, CXCL10, CXCL11, CXCL8, CXCR4, CXXC5, CYBB, CYP51A1, DCK, DDX60, DDX60L, DEK, DHX58, DLAT, DNAJA1, DNMT1, DOCK8, DOP1A, DRAP1, DTX3L, DUSP5, DYNLT1, EAF2, ECE1, EEF1A1, EEF1B2, EEF1G, EEF2, EHD4, EIF1AY, EIF2AK2, EIF2S3, EIF3E, EIF3F, EIF3H, EIF3L, EIF4B, ELF1, ELK4, ENDOD1, EPSTI1, FAM111B, FAU, FBXO6, FCER1G, FCHSD2, FCRL1, FCRL2, FDFT1, FERMT3, FOXP1, FTH1, FTL, FXYD5, GBP1, GBP2, GBP5, GCH1, GIMAP4, GLIPR1, GLRX, GM2A, GMPR, GNAS, GNB2, GNB4, GNG5, GNLY, GPBP1, GRN, GSTK1, GTPBP1, GZMA, H2AC6, H4C3, HELB, HELZ2, HERC5, HERC6, HERPUD1, HIF1A, HINT1, HLA-A, HLA-B, HLA-C, HLA-DMB, HLA-DQB1, HLA-E, HMGCS1, HSH2D, HSP90AA1, HSP90AB1, HSPA4, HSPA5, HSPA8, IDH3A, IDI1, IDO1, IFI16, IFI27, IFI30, IFI35, IFI44, IFI44L, IFI6, IFIH1, IFIT1, IFIT2, IFIT3, IFIT5, IFITM1, IFITM2, IFITM3, IGFBP4, IKZF2, IL1RN, IL4R, INPP1, IRF2, IRF7, ISG15, ISG20, JAK2, JPT1, KIAA0040, KLF2, KLF6, LAMP3, LAP3, LARP7, LGALS9, LGMN, LHPP, LILRB1, LMNB1, LMO2, LPIN2, LRRFIP1, LSM7, LTA4H, LTB, LY6E, LYN, LYZ, MAN1A1, MARCKS, MARCKSL1, MBP, MCL1, MCOLN2, MEF2A, METTL8, MFN1, MIA3, MIER1, MIS18BP1, MLKL, MNDA, MOB1A, MORC3, MRPL17, MRPL44, MRPS18C, MSMO1, MT-ATP6, MT-CYB, MT-ND3, MT2A, MX1, MX2, MYCBP2, MYD88, MYL12A, N4BP1, NAA25, NACA, NAGK, NAMPT, NAP1L1, NAPA, NASP, NBN, NDUFA9, NEURL3, NEXN, NIBAN3, NINJ1, NMI, NMT1, NOP10, NOP53, NR3C1, NT5C3A, NUB1, NUDCD1, OAS1, OAS2, OAS3, OASL, ODF2L, OPTN, P2RY14, PABPC1, PALM2AKAP2, PARP12, PARP14, PARP9, PCBP1, PDIA3, PDIA6, PEG10, PFDN5, PHF11, PHPT1, PI4K2B, PIK3AP1, PLA2G7, PLAAT4, PLAC8, PLCG2, PLEK, PLEKHO1, PLSCR1, PML, PNPT1, POMP, PPDPF, PPM1K, PPP2R2A, PRKAG2, PRKCB, PRR13, PSMA2, PSMA3, PSMA4, PSMA6, PSMA7, PSMB8, PSMB9, PSME2, QKI, RAB29, RAB8A, RAB8B, RABGAP1L, RAC2, RACK1, RALGPS2, RAN, RASGRP2, RASGRP3, RBCK1, RBM43, RBX1, RESF1, RFC1, RIF1, RIGI, RNASET2, RNF213, RPL10, RPL10A, RPL11, RPL13, RPL13A, RPL14, RPL15, RPL17, RPL18, RPL18A, RPL19, RPL21, RPL22, RPL23, RPL23A, RPL24, RPL26, RPL27, RPL27A, RPL29, RPL3, RPL30, RPL31, RPL32, RPL34, RPL35, RPL35A, RPL36, RPL36A, RPL37, RPL37A, RPL38, RPL39, RPL4, RPL41, RPL5, RPL6, RPL7, RPL7A, RPL8, RPL9, RPLP0, RPLP2, RPS10, RPS11, RPS12, RPS13, RPS14, RPS15, RPS15A, RPS16, RPS17, RPS18, RPS19, RPS2, RPS20, RPS21, RPS23, RPS25, RPS26, RPS27, RPS27A, RPS28, RPS3, RPS3A, RPS4X, RPS4Y1, RPS5, RPS6, RPS7, RPS8, RPS9, RPSA, RSAD2, RTCB, RTP4, S100A11, SAMD4A, SAMD9, SAMD9L, SAMHD1, SAMSN1, SAP18, SAT1, SCLT1, SECISBP2L, SELL, SERPINB1, SETX, SH3BGRL, SH3BP5, SH3GLB1, SHFL, SIPA1L1, SLAMF7, SLC25A6, SLC38A2, SLC38A5, SLC39A10, SLFN12L, SLFN5, SMC6, SMCHD1, SMDT1, SMG7, SMU1, SNRPB, SNX6, SOBP, SOCS1, SORL1, SP100, SP110, SP140, SPATS2L, SPTLC2, SQLE, SQOR, SRGN, SRSF4, SSR3, ST3GAL5, STAP1, STARD4, STAT1, STAT2, STMN1, STX16, STX7, SUB1, SYNGR2, SZRD1, TAGLN2, TALDO1, TANK, TAP1, TAP2, TCF4, TCL1A, TCTN1, TDRD7, TENT4A, TENT5A, TIA1, TIPARP, TLR7, TMA7, TMBIM6, TMEM123, TMEM140, TMEM256, TMEM50A, TMEM87B, TMSB4X, TMX1, TNFAIP2, TNFRSF13B, TNFRSF13C, TNFRSF14, TNFSF10, TNFSF13B, TOMM7, TOP1, TP53INP1, TPM3, TRAFD1, TRANK1, TRIM14, TRIM22, TRIM25, TRIM38, TRIM5, TRIM56, TUBA1B, TUBA1C, TUBA4A, TXN, TXNIP, TXNRD1, TYMP, TYROBP, UBA52, UBALD2, UBC, UBE2F, UBE2L6, UCP2, UNC93B1, UPF3A, UQCRB, USF2, USP15, USP18, USP25, UTRN, VAMP5, VIM, VPREB3, VRK2, WARS1, WASF2, WDFY1, XAF1, XRN1, YPEL3, ZBP1, ZBTB20, ZC3H15, ZCCHC2, ZFP36L2, ZNF92, ZNFX1

Column: mmc8.xlsx-CyTOF_panel-PANEL_MAXPAR_IMMUNE_CYTOF
Caption: 1/50. The antibodies used in each one of the three panels are listed in **Table S7**  Table S7. Annexes of methods, related to STAR Methods
Genes (19): B3GAT1, CCR4, CCR6, CCR7, CD14, CD19, CD27, CD28, CD38, CD4, CEACAM8, CXCR3, CXCR5, IL3RA, IL7R, KLRB1, NCAM1, PTGDR2, PTPRC

Column: mmc8.xlsx-Signatures_used_in_scRNA-seq-IFN_response
Caption: 1/50. The antibodies used in each one of the three panels are listed in **Table S7**  Table S7. Annexes of methods, related to STAR Methods
Genes (270): ABCD1, ABTB2, ACOT9, ADAR, AGRN, AIM2, AKT1S1, ANKFY1, APOBEC3A, APOL1, APOL6, ASCL2, ATF3, ATF5, ATP10A, AXL, AZI2, BAG1, BAHCC1, BATF2, BLVRA, BRCA2, BST2, BUB1, CALHM6, CASP10, CBR1, CCL13, CCL7, CCL8, CD2AP, CD38, CDK18, CFH, CHMP5, CHST12, CIMAP1B, CMPK2, CMTR1, CNP, CPED1, CPNE5, CXCL10, CXCL11, CXCL9, DBF4B, DDX60, DDX60L, DGLUCY, DHX58, DISC1, DRAP1, DSP, DTX3L, DYNLT1, DYSF, ECE1, EIF2AK2, EMP1, ENDOD1, EPSTI1, ETV7, FANCA, FAR2, FBXO6, FFAR2, FGD2, FGL2, FMNL2, FRMD3, GBP1, GBP4, GBP5, GCH1, GCNT1, GLT1D1, GMPR, GNB4, GPBAR1, GPD2, GPR155, GTPBP1, GTPBP2, HEG1, HERC5, HERC6, HESX1, HPSE, HSH2D, HSPA1A, HSPA1B, IDO1, IFI16, IFI27, IFI35, IFI44, IFI44L, IFI6, IFIH1, IFIT1, IFIT2, IFIT3, IFIT5, IFITM1, IFITM2, IFITM3, IGFBP4, IL15, IL15RA, IL18RAP, IL1R2, IL1RN, IL4I1, IRF7, IRF9, ISG15, ISG20, ITSN1, JAK2, JUP, KLHDC7B, LAG3, LAMP3, LAP3, LGALS2, LGALS3BP, LGALS9, LILRA5, LRRC3, LY6E, LYN, MAML2, MASTL, MCOLN2, MEFV, MLKL, MNDA, MOV10, MSR1, MT2A, MUSTN1, MVB12A, MX1, MX2, MYD88, MYOF, N4BP1, NADK, NAPA, NCF1, NDC80, NEXN, NFIX, NHSL3, NMI, NT5C3A, NUB1, OAS1, OAS2, OAS3, OASL, ODF2L, OSBPL1A, OSBPL5, PARP10, PARP11, PARP12, PARP14, PARP9, PGAP1, PHF11, PI4K2B, PIWIL4, PLEKHN1, PLSCR1, PML, PNPT1, PPM1K, PRKCE, PRKD2, PSMB9, RASGRP3, RBCK1, RBM43, RBMS2, RIGI, RIN2, RNF213, RRBP1, RSAD2, RTCB, RTP4, RUFY4, SAMD4A, SAMD9, SAMD9L, SAT1, SCARB2, SCIMP, SCLT1, SCO2, SECTM1, SERPING1, SHFL, SIGLEC1, SIGLEC14, SLC18B1, SLC38A5, SLFN12, SLFN12L, SLFN13, SLFN5, SMCHD1, SMTNL1, SNTB1, SP100, SP110, SP140, SPATS2L, SPTLC2, SRGAP2, SSB, SSTR3, STAP1, STAT1, STAT2, STX17, TAP1, TAP2, TCN2, TDRD7, TENT5A, TLR3, TLR7, TMEM140, TMEM229B, TMEM255A, TMEM268, TMEM62, TNFSF10, TNFSF13B, TNK2, TOR1B, TRAFD1, TRANK1, TREX1, TRIM14, TRIM21, TRIM22, TRIM25, TRIM5, TRIM56, TTC21A, TTC7B, TYMP, UBA7, UBE2L6, UNC93B1, USP18, VAMP5, WARS1, XAF1, XRN1, YEATS2, ZBP1, ZC3HAV1L, ZCCHC2, ZNF618, ZNFX1, ZNG1B

Column: mmc8.xlsx-Signatures_used_in_scRNA-seq-NFkB_activation
Caption: 1/50. The antibodies used in each one of the three panels are listed in **Table S7**  Table S7. Annexes of methods, related to STAR Methods
Genes (200): ABCA1, ACKR3, AREG, ATF3, ATP2B1, B4GALT1, B4GALT5, BCL2A1, BCL3, BCL6, BHLHE40, BIRC2, BIRC3, BMP2, BTG1, BTG2, BTG3, CCL2, CCL20, CCL4, CCL5, CCN1, CCND1, CCNL1, CCRL2, CD44, CD69, CD80, CD83, CDKN1A, CEBPB, CEBPD, CFLAR, CLCF1, CSF1, CSF2, CXCL1, CXCL10, CXCL11, CXCL2, CXCL3, CXCL6, DENND5A, DNAJB4, DRAM1, DUSP1, DUSP2, DUSP4, DUSP5, EDN1, EFNA1, EGR1, EGR2, EGR3, EHD1, EIF1, ETS2, F2RL1, F3, FJX1, FOS, FOSB, FOSL1, FOSL2, FUT4, G0S2, GADD45A, GADD45B, GCH1, GEM, GFPT2, GPR183, HBEGF, HES1, ICAM1, ICOSLG, ID2, IER2, IER3, IER5, IFIH1, IFIT2, IFNGR2, IL12B, IL15RA, IL18, IL1A, IL1B, IL23A, IL6, IL6ST, IL7R, INHBA, IRF1, IRS2, JAG1, JUN, JUNB, KDM6B, KLF10, KLF2, KLF4, KLF6, KLF9, KYNU, LAMB3, LDLR, LIF, LITAF, MAFF, MAP2K3, MAP3K8, MARCKS, MCL1, MSC, MXD1, MYC, NAMPT, NFAT5, NFE2L2, NFIL3, NFKB1, NFKB2, NFKBIA, NFKBIE, NINJ1, NR4A1, NR4A2, NR4A3, OLR1, PANX1, PDE4B, PDLIM5, PER1, PFKFB3, PHLDA1, PHLDA2, PLAU, PLAUR, PLEK, PLK2, PLPP3, PMEPA1, PNRC1, PPP1R15A, PTGER4, PTGS2, PTPRE, PTX3, RCAN1, REL, RELA, RELB, RHOB, RIGI, RIPK2, RNF19B, SAT1, SDC4, SERPINB2, SERPINB8, SERPINE1, SGK1, SIK1, SLC16A6, SLC2A3, SLC2A6, SMAD3, SNN, SOCS3, SOD2, SPHK1, SPSB1, SQSTM1, STAT5A, TANK, TAP1, TGIF1, TIPARP, TLR2, TNC, TNF, TNFAIP2, TNFAIP3, TNFAIP6, TNFAIP8, TNFRSF9, TNFSF9, TNIP1, TNIP2, TRAF1, TRIB1, TRIP10, TSC22D1, TUBB2A, VEGFA, YRDC, ZBTB10, ZC3H12A, ZFP36

Column: mmc8.xlsx-Signatures_used_in_scRNA-seq-Lymphocyte_trafficking
Caption: 1/50. The antibodies used in each one of the three panels are listed in **Table S7**  Table S7. Annexes of methods, related to STAR Methods
Genes (21): ARHGDIB, CD99, CDH5, CTNNB1, CXCL12, CXCR4, CYBB, ICAM1, ITGA4, ITGAL, ITGAM, ITGB1, ITGB2, MAPK11, MAPK14, MBP, NCF4, PECAM1, PTK2, THY1, VCAM1

Column: mmc8.xlsx-Signatures_used_in_scRNA-seq-Senescence
Caption: 1/50. The antibodies used in each one of the three panels are listed in **Table S7**  Table S7. Annexes of methods, related to STAR Methods
Genes (40): ARRDC4, BLCAP, CCND3, CDC50A, CHPF2, CLDN1, CLSTN2, DHRS7, DIO2, DNAI3, DNAI4, ELMOD1, FAM234B, FILIP1L, GPR155, H2AJ, JCAD, KIAA1671, LDAF1, LRP10, NCSTN, PAM, PDLIM1, PLOD1, POFUT2, PTCHD4, RND3, SAMD9L, SARAF, SLC16A14, SLC9A7, SLCO2B1, SMCO3, SRPX, SRPX2, STAT1, TAP1, TMEM59, TNFRSF10C, TNFSF13B

Column: mmc8.xlsx-Signatures_used_in_scRNA-seq-Apoptosis
Caption: 1/50. The antibodies used in each one of the three panels are listed in **Table S7**  Table S7. Annexes of methods, related to STAR Methods
Genes (63): AIFM1, AIMP1, BAD, BAK1, BAX, BBC3, BCL10, BCL2, BCL2L1, BIK, BIRC5, CARD19, CARD8, CASP1, CASP10, CASP12, CASP2, CASP3, CASP4, CASP5, CASP6, CASP7, CASP8, CASP9, CDK5R1, CFLAR, CRADD, DIABLO, ERO1A, FADD, FASLG, GZMA, GZMB, LAMTOR5, LCN2, LTBR, MAPT, MEOX2, MFN2, MLKL, NFIL3, OPTN, PCNA, PDCD4, PIDD1, PMAIP1, PRF1, PTPN6, RFC4, SERPINB9, SFRP1, SYVN1, TGFB1, TGFB2, TNFAIP8, TNFRSF10A, TNFRSF10B, TNFRSF10C, TNFRSF10D, TNFRSF11B, TNFSF10, TRADD, XIAP

Column: mmc8.xlsx-Signatures_used_in_scRNA-seq-UPR; mmc8.xlsx-UPR_signature_used_for_Exome-UPR
Caption: 1/50. The antibodies used in each one of the three panels are listed in **Table S7**  Table S7. Annexes of methods, related to STAR Methods
Genes (84): AHR, APOBEC4, ASNS, ATF3, ATP6V1C2, BHLHE40, BRD2, CARS1, CCDC174, CDC6, CDK2AP2, CHAC1, CHD2, COQ10B, CTH, DCUN1D3, DDIT3, DDX59, DEPDC7, DNAJB11, DNAJB5, DNAJB9, DOCK3, DRC8, E2F7, EIF2AK3, EIF3CL, FBXW7, GRM8, GRPEL2, H1-0, H3C15, H4C14, H4C15, HERPUD1, HMGB2, HSD17B7, HSPA13, HSPA5, IFRD1, ISL2, LIN52, LRRC49, LRRTM2, LURAP1L, MANF, MEX3C, MIS12, MXD1, NFE2L2, NR1D2, PDE4B, PELI1, PER1, PHLDA1, PIM2, PMAIP1, PXK, RAB39B, RCAN1, SEL1L, SELENOK, SERTAD3, SESN2, SLC25A25, SLC38A2, SNX22, SPAG7, STARD4, TGIF1, TMED7-TICAM2, TRIB3, TSPYL2, TTK, TUBE1, TULP3, TUT7, UQCC6, USP53, VEGFA, XBP1, ZBTB5, ZCCHC8, ZNF267

Column: mmc8.xlsx-Olink_proteins-Gene
Caption: 1/50. The antibodies used in each one of the three panels are listed in **Table S7**  Table S7. Annexes of methods, related to STAR Methods
Genes (82): ADA, ARTN, AXIN1, CCL11, CCL13, CCL19, CCL2, CCL20, CCL23, CCL25, CCL28, CCL3, CCL7, CCL8, CD244, CD274, CD40, CD5, CD6, CD8A, CDCP1, CSF1, CST5, CXCL1, CXCL11, CXCL6, CXCL8, DNER, EIF4EBP1, FGF19, FGF21, FGF23, FGF5, FLT3LG, GDNF, HGF, IFNA1, IFNG, IL10, IL10RA, IL10RB, IL12B, IL13, IL15RA, IL17A, IL17C, IL18, IL18R1, IL2, IL20, IL20RA, IL22RA1, IL24, IL2RB, IL33, IL4, IL5, IL6, IL7, KITLG, LIF, LIFR, LTA, MMP1, MMP10, NGF, NRTN, NTF3, OSM, PLAU, SIRT2, SLAMF1, SULT1A1, TGFA, TNF, TNFRSF11B, TNFRSF9, TNFSF10, TNFSF11, TNFSF12, TSLP, VEGFA
